Paper: PMC12595411 (part 2 of 5)
Source: Rummagene, which extracts columns of genes from supplementary tables. Genes are given as human symbols even where the study used another organism, and not in the table's order.

Column: pnas.2510060122.sd11.xlsx-GE_DEG-human_gene
Genes (2481): MRPS2, GSN, POLR3F, HIVEP2, PARD6G, NCOA3, HOPX, TCAF1, SLC16A14, ARMC1, PLCD3, KLHDC10, SPRY1, AQP5, HABP4, OAT, FNBP1L, CBX4, TMEM98, PLA2G5, DNM3, IFT74, ZNG1B, CBLL1, ZNF57, LIPA, DGKI, EFNA5, PLA1A, PTPRM, FHIP1A, ADAMTS9, AIF1, EIF3A, TRIM22, SERPING1, NEDD4L, CCNYL1, LMBR1, CASP3, NIPSNAP1, PSMB3, CAMK2B, TIFA, KLHL23, EVA1C, UTP15, MAPK14, SIK1, ST6GAL1, ETAA1, HMGN5, STK40, RNF170, KDM5A, TNFAIP3, HMGN1, SGMS1, TNS3, SQLE, ARL17A, IFRD1, WDR82, PLEKHB2, SIK3, FRY, NOCT, COQ10B, PDLIM7, PHGDH, FAIM, MTF1, ANKRD49, KIF5C, TMEM70, POPDC1, TMEM50B, THEM4, EMP3, TMX3, PSME1, DBI, FZD2, MOGAT1, N4BP1, F5, GDF15, SLC48A1, SSR3, TRAF2, TMEM101, KCNMB2, TPI1, MRGBP, CHEK2, KDM3A, HAX1, RNF39, NOP14, GIPC2, ELOVL5, SMARCE1, MED7, METTL1, LIMS2, RNF213, POLD2, RGS12, CASZ1, ZNF444, CCDC186, CHP1, SLC27A3, KLF5, MAFK, SUPT16H, PRPS2, MCF2L, PDCD7, IRF1, TAOK3, BST2, RNF215, GALNT12, ANKRD11, LIG3, NIPA2, TRPM6, RAPGEF5, LUC7L, SLC15A4, ZNF703, RUVBL1, NUP98, MPDZ, YWHAH, RPS10, SV2B, MGMT, SMAP2, ERRFI1, ADGRG6, MICAL3, DDX41, NFYB, TCN1, PDP2, SRSF2, SATB1, DDIT4, TSC1, ZDHHC8, RFK, PRR15L, SMCO4, USP43, EPPK1, SNRK, NABP1, SYNE2, NR1D2, FOSL1, AMMECR1L, ABHD3, ARRDC2, STEAP3, ZNF3, PRICKLE1, ZNF664, KLHL20, MAML3, SMURF2, PHLPP1, TNFAIP8, ASRGL1, TPM1, MPPED2, AHNAK, ABHD17C, PKDCC, SLC2A1, TMA16, ARIH1, ID1, CCDC112, CCNC, ITGB8, DHCR7, SPATA6, SEC24D, PPP1R3G, BNIP3, LRRC3B, NAA30, TAP2, HMGN3, PARD6B, TTC9, RFC3, CBX5, SERPINA3, AKAP13, ADAMTS16, SIX4, MTHFD1L, SH3RF2, CLDN7, CXCL2, PDE12, GOPC, RIOX2, ETS2, CCDC6, MT-ATP8, ZNF280C, ITM2C, ACSS3, SERTAD2, PTGDS, CDH1, MEMO1, ID4, MTURN, SLC39A6, PAEP, SPON1, ERICH2, BAZ2B, KCNMA1, RPS6KA5, RPL7L1, LNX1, SYNPO2, PHLDA1, SNX29, PITHD1, IL1R1, NOG, ENDOD1, CECR2, SNN, IDH3A, RAD1, TAPT1, PLEKHM1, TRAF4, PIK3C2G, GPR63, PDZK1IP1, SMIM31, FAM43A, SLC7A5, NPHP3, ERMP1, RIMS1, PSMB10, ALS2CL, INTS13, TANC2, PDZK1, MYO1B, JARID2, MDK, HERC1, E2F2, SLCO5A1, CHST9, NOL11, INPP4A, STC1, ELOVL7, COMP, SDHAF2, UPP1, HECA, AIDA, USP40, TMEM41A, NOPCHAP1, AP1AR, AR, HACD4, EGR4, PATZ1, KCNH1, PSMA6, TMED2, SMYD3, USP36, S100A1, DYRK3, COL4A6, RGS3, ADM, EPS8, POLR2D, CDS1, ZBED4, SSH1, KLHL18, FILIP1, AMT, GSKIP, TSPAN12, GEM, LUM, HSD17B11, NFIL3, NIPAL3, STAT3, WARS1, ALAS1, ATG16L1, CRYL1, GMNN, NUP54, ANXA3, NUDT5, IFT54, INPP5A, CLIC4, SERPINF1, RUNX2, SLC25A24, LMCD1, CIB1, PARP3, CBX1, PRSS22, TTC39B, USP53, RNF19B, RGS6, CSRNP1, COA4, PLIN2, DUSP1, ZNF704, NME1, PTPRG, CST4, KRT19, SMAD6, MTFP1, PDIA3, LDLRAD3, HPN, CCDC88A, SLBP, OFD1, CHST6, RAPH1, FNDC4, VCL, HDAC7, OAF, ARG2, NKAP, REST, PDE4D, C12orf75, CDK17, MAN1A1, NOXO1, PTPRS, PPP1R8, PARP12, PRSS23, C1orf116, PDK4, EPS8L1, ARID5A, DEGS1, NIN, RASSF1, RGS2, AGPAT1, RASGEF1B, PAX8, ARHGAP6, OGFR, PDRG1, LEPR, PPID, DCBLD2, SCGB2A1, TTR, MID1IP1, FOSL2, FGD6, CNN1, CTSO, NANOS3, RBL2, GPC6, YAF2, TMEM168, CTSE, SEMA3C, SGMS2, DPP4, ATP2B4, TNIK, SPRY2, ICOSLG, RNASEH2A, C2CD4A, PARP10, TPD52, TACSTD2, NECAP2, GJB2, SLC15A2, TANGO6, AP1S2, SC5D, DIXDC1, SHISA2, CANX, FOXC1, SCAMP5, PLEKHM3, GPRC5B, PMEPA1, DUSP23, DSEL, NEDD9, ACADS, DRG2, IL17RE, PPIF, IGSF8, LSM7, DYSF, DIO2, ELP6, YTHDC1, CDC25A, PISD, RAB11FIP4, BFAR, LGALS3BP, CROT, PHYHIPL, VPS9D1, MGAT4A, FNDC5, FBLN7, MED18, ACTG1, KDELR1, SRRT, SNRPC, RANBP1, ALDH1L1, TP53INP1, SYNE1, PLIN3, PPCS, NFKB1, PLA2G10, PGAM5, MRPL10, SH3GL1, MCM4, BID, GCOM1, AMPD2, ATP6V1B2, DHX58, NFKB2, MID2, MCU, RNF34, CNST, LGALS3, CCHCR1, PAICS, RABGEF1, ZNF467, SP140L, ATP2A3, RAI14, PTGFRN, PPP6R3, SH3BGRL3, GRB10, EID2, NATD1, CAPG, HDAC4, DOT1L, FKBP3, KNOP1, COXFA4L3, NFE2L3, ZNF106, KCNMB4, MME, DUSP10, RARG, ADGRG2, STARD3, SERPINA1, PBDC1, MAK16, IGFBP6, DUS4L, NOC2L, MITD1, CBLC, RELB, NDE1, TMED6, PER1, ATL2, DCTD, CTDSPL, ANKRD13C, GCLC, ZNF592, TNS2, TMEM140, RHOQ, CNKSR3, MAGEH1, ZNF750, ZNF827, ACSL4, HSPB1, IK, SLC39A10, TIA1, SLC35G2, SMIM5, SRSF3, NUAK1, SIDT1, WEE1, PABPC4, DBT, BAG2, GDPGP1, RIPK1, MT1M, BEND5, PHLDA2, COMT, CD63, USP2, RIC1, CYP1B1, SLC16A1, CAPN2, RFX5, CCDC43, CEP19, ST6GALNAC3, GPR146, NPM1, ARMC9, KLHL21, RNASEH2B, BTG2, DTNB, TMEM176A, NPTX2, MAPKAPK2, LAP3, TCIRG1, NPC1, COL3A1, DDX18, AZGP1, VEGFA, RBPMS, ANAPC5, DISC1, TTC1, ATG13, UST, A2M, RP2, MAP3K21, ZNF608, PKP2, TMTC1, ZBTB10, ANKRD33B, TGIF1, SPRYD4, CDC14A, AVPI1, BCL11A, ZNF644, ATP2B2, ZHX2, ARMCX3, ARID5B, KCTD5, YPEL2, RIMS3, CRYZ, SOX7, DCPS, FMNL2, PAWR, ZBTB1, MEAF6, TXNRD1, GATA6, METRNL, MAOB, BAIAP2, ECSCR, SLCO2A1, RIPK2, SLC7A6OS, TPGS2, FBLN1, MBNL1, ARNT, CHRM3, CNGA1, FADS2, HMOX1, LANCL3, BRD3, SLC25A36, STC2, AP2B1, USP37, PTBP3, PLCB1, SCO1, KLF7, PDXK, CCDC25, EGR1, ASNS, POLR1E, ZC3H12C, TGFBR3, ME1, SFN, OCRL, DUSP19, TUBA1A, TRIM36, IGF1, FOXK1, SLC44A1, GREB1L, FRMD6, ZNF146, SPR, SCML4, SLC7A2, MYH10, CCL20, ISOC1, RUVBL2, PGD, NPAS2, MYO1E, WDR6, GALE, BAMBI, NCAPG2, DUSP3, EPSTI1, NAPEPLD, USP1, CBX6, IER2, PRMT2IP, PLXDC2, C11orf96, WDR1, ZC3H12A, EPB41, CCAR2, GADD45G, PIGX, FEM1C, TMEM150C, CPEB4, MTHFD1, OGG1, BASP1, TRIM47, SSX2IP, ATG2A, AK2, ALDH9A1, ARHGAP24, NUP88, GAREM1, YARS2, RGS20, RBM34, TMX2, GNE, ZNF525, MCAT, CLDN1, SLC1A1, BORCS6, EPHB2, ZC3HAV1, CNPY4, MRPS22, GAB2, DHRS3, EMID1, MKLN1, S100A9, CYTH1, MPDU1, TMPRSS13, PXK, MFAP5, PPP1R36, STYK1, PADI2, CLUH, TMF1, VEPH1, POGLUT1, GSR, LRRC7, LTBP3, CCSER2, PPP2R3A, FAM76B, CADPS, NEU1, MRPL50, PRKG2, BTC, MBOAT1, G3BP1, EGFR, SMYD2, WDR75, PEDS1, CNBP, ZNF253, CTTNBP2NL, COL6A1, EHD4, RAD50, RSAD2, ZNF410, MFGE8, RCC1, NUCB2, CRTAP, FGFRL1, SNCAIP, YTHDF3, MORN2, CNN2, ST6GALNAC2, MTMR14, LSM2, TXNDC11, TTLL7, TMEM154, CHMP1B, TPM4, COL1A1, JPT2, COLGALT1, MPZL1, DIS3, TUBA4A, HERC4, RND1, TSPAN8, MYL9, WFDC2, SELENOM, SLC40A1, ARL4D, CBX3, PGF, SRFBP1, NOC3L, PLAUR, TMEM64, PCK1, PRELID1, BHLHE40, COL12A1, CEBPB, SLC31A2, ARL2BP, DENR, FLNA, PPARG, ZNF565, DTX4, PPARGC1A, IFIT2, BIK, HOXB9, CLNS1A, SLC45A4, PRSS12, KRT80, CAPRIN1, MMEL1, SLC5A1, ZNF486, S100A4, RAB32, EMD, PDE10A, MPHOSPH6, NONO, ZBTB12, RBFOX1, EFHD1, PDLIM3, WDR45B, MAL2, SLC28A3, BICDL1, SLAIN1, LLGL1, DDX52, INHBB, GEMIN2, XDH, POLR2M, COL6A2, ZFP90, NSUN6, EBAG9, ALPK1, HMGB1, OAS2, MYO5C, SGPP1, MTMR3, TSPAN9, ANKRD37, PPP2R2C, WWTR1, NFKBIB, ARPP19, MIF, HSPA13, DNAJC1, PODXL2, TMC5, PLK3, XK, PTK2B, DAZAP1, PSMB8, ARHGAP10, JCHAIN, DSTN, XKR4, GPATCH4, TP53BP2, RMDN3, CD68, TBC1D22B, LATS2, CREM, GGT6, TNKS, NAALADL2, AIF1L, UBN1, COBL, PC, SETBP1, PIGA, CREB5, DMXL1, TAX1BP3, OLFM4, B3GNT3, PDIA4, ALDH3B1, EMP2, XAF1, TM9SF1, TMOD3, MEX3D, PHOSPHO2, HYAL1, TSPAN1, OVOL1, ENKUR, NARS2, TMEFF2, PIM1, MT1G, NHLRC2, PWP1, NEB, PDE6D, STX6, OSBPL8, PFKFB3, GDA, PICALM, MICAL2, B3GALT6, CACHD1, GNAI2, HNMT, VIM, TIPARP, SLC16A6, NQO2, SH2D4A, SYVN1, ZNF519, DHRS4, SLC15A1, PI4K2B, MOB1B, NSG1, HLA-DQB1, NUP37, APRT, RABIF, ZNF622, DAPK1, CNTLN, CP, MTIF3, HAL, TNPO1, EFNA4, ZNF217, PTHLH, SKIL, NUMB, PIK3R3, RALGPS1, ODC1, MUC16, B3GLCT, TP53, HMGCS1, PGR, MGAT2, ASAP1, MRPL49, SH3RF1, RAB17, UGCG, BRWD1, OTUD6B, GAL, CREB3L2, PNO1, REC8, NBN, ADRA2A, MRPL39, CD81, THSD4, TUFT1, ZFAND5, PDE4C, PTMS, ARHGAP18, GLS, RRAGB, CCNJ, STX11, CFAP43, DAPK3, TBCD, CCDC71L, TKT, CITED2, PIP5K1A, RASSF4, MGP, ENPEP, FN3K, LRRCC1, CEP120, FUCA2, CYCS, DBNL, FERMT2, TIMCC, FZD3, SCLY, POLR3K, RARA, CSRP2, GNMT, GMEB2, ELL2, SOAT1, MSANTD3, MUC4, ACADL, CNDP2, RBMXL1, TFAM, PRDX4, RHEB, OSMR, ZNF408, CCND1, RBM24, VMA21, UBE2A, SLC19A2, MEIG1, PTN, PAK5, RNF181, MT2A, PRKAR1B, TACC2, ADGRL2, ACTR6, PHLDB2, MAP1LC3B, FDPS, STK39, B2M, FRMD4B, DMRTA1, ID2, RBP1, SPSB1, FOXQ1, ABCD4, ANP32B, EPAS1, BCL2A1, MERTK, TTC28, SLC52A3, NOXA1, OTUD3, DUSP8, NMI, LSM12, IFIT3, BLNK, CXCL17, LSS, SLC25A10, ADNP, STK32B, KLF11, TEAD2, ING1, FAM221A, SOBP, IRF2BP2, IRX3, PER2, ADAM12, SBSPON, PRMT6, BBC3, CERS6, PXDN, WDR43, BNIP2, USP9X, TIMP4, CEP128, CD34, MUC15, NT5C3B, AASS, LNPK, RHOD, TGM2, NT5DC3, TWNK, TSHR, ERC2, SHISA4, ERGIC1, FAM107B, MAML2, STK17B, OSGIN1, SOX4, PPARD, SFTPD, ALOX5AP, NR2C2AP, MCM6, SOCS3, SPRED2, ATP2C2, SLC30A2, LXN, BHLHE41, DOCK1, CCL4, RBBP4, PCSK1N, PTPRN2, ALDH3A2, GNA14, SERTAD4, PDP1, PTPRR, VAV3, DAPL1, PHKG2, RIPK4, CSRP1, TOX3, PI4KA, CPEB2, CCDC32, VAV2, DRAM1, NUCLEOLIN, AP1M1, SCARA3, CHST11, PLEKHG3, ZC2HC1A, ACTR3, ART3, ZFR2, MSRB3, SLC9A1, SEC62, ZBTB16, FZD1, CYB5D1, GPRC5A, AQP3, NFKBIZ, MTSS1, NSA2, OVGP1, PCOLCE, CDYL2, IL1A, ALPL, SPPL2A, TMC7, NINJ1, MGAM, TLE4, GFOD1, MAP2K3, CAMK4, SLC46A2, UNC13D, RALGAPA1, TCF7L2, MREG, TOM1, ALDOC, ANTXR1, UCK1, ARID3B, TSN, MBNL2, ASB6, SIRT6, NPW, RHOJ, IFIH1, GPR161, SPCS3, SLC27A2, SEMA5A, BCL10, GALNT1, CRISP3, ARK2N, LAMC2, NDEL1, MPZL2, SOWAHC, ISG20L2, SLC35B3, MT1X, PGM1, CRCP, PTPRD, BMP1, TRNT1, IRX5, MED19, RNF139, MED15, TAPBPL, OTUB2, KBTBD8, GRSF1, CAMSAP1, WWP2, ZNF668, RASEF, ATF3, SBF2, FASTKD3, GTF2F1, ARC, KSR1, PTPRK, TMEM135, VPS29, SPARCL1, TSPYL2, JUP, ANKRD17, STIL, THBS1, RASGRP3, MSL3, MTCL2, APC, CGGBP1, CCBE1, SLC7A1, TNFAIP1, RAN, STMN1, TRPV6, TEAD1, PARP9, FICD, F3, LGALS1, ARL4C, SMURF1, GJA4, UBALD1, NUMBL, SOCS2, ISG15, CA2, UTP3, RBM15, SLC35E4, TLR3, FAM167A, TFRC, MBOAT2, SAMD12, LDHB, FOXN2, MARVELD3, LRP4, TPST2, PTPN2, KCTD12, FCMR, EXD2, PPIA, KCNQ1, GPX3, ABCC1, NRG4, LIPT2, BLOC1S5, CLP1, MRPL47, ITGAV, PRICKLE2, SRSF10, C6orf141, STIM1, SBK1, RAB27A, IL10RB, RAB40B, GNAI3, ICAM2, FKBP5, PKHD1L1, SQSTM1, DUSP22, PSMD7, STX2, RP1, IMPA2, TP53INP2, ASPH, MVB12B, GORAB, MYH14, SELENOK, PCDH17, VPS37B, MCCC1, ITPKC, PIK3C3, ACTR1A, KHSRP, CCNL1, RARRES2, RNF126, CREB3L1, TRIP6, MIDEAS, PPIC, DKC1, IRF9, GSTCD, BCL2L11, WDPCP, MAML1, PDPK1, RFXAP, PCGF6, FARP1, SCIN, ZHX3, HPGD, SNRPA1, B4GALT4, RASA2, SDHAF1, GTF3C6, ARHGAP31, ZNRF3, GRIN2B, ZNF7, CXCL8, ANXA5, DISP1, KRAS, SLFN5, LARP4, VDR, MACC1, AP5B1, PANX2, RUNDC1, CDA, PDLIM5, STK38L, GJA1, AGPAT5, SIAH2, TPM3, GCH1, EIF4EBP1, GABARAPL1, MNT, DCUN1D3, IER3, SERTAD3, HNRNPDL, HIRIP3, STAT1, MPP7, PPFIBP2, PPIL1, SHROOM3, DDX39A, NRIP1, TRIB1, SAE1, GSTM2, IDH2, CLCF1, MAPK10, COL4A5, SLC7A11, CLEC4E, RBM22, ESCO1, MRPS25, HOMER3, IFNAR1, TAGLN, ZNF605, SOX5, PIEZO1, ARSB, BNIPL, CHMP2B, TCP11L2, TRIM25, BTAF1, SLC20A1, TMEM53, RMI1, PSMG3, TMED4, CDCA7L, SESN3, ISG20, TMED1, CLIC5, BCAS2, SUN2, CRYAB, CBS, MIMS1, DNPH1, CTTNBP2, SYNE4, FBXL14, KIT, SERTAD1, WASHC2A, ARIH2, LRRC28, BCAT1, SCGB1D2, ERI2, SERPINH1, RNPS1, EIF2AK3, PNRC2, MISP, ENOPH1, TOM1L2, IRS2, KBTBD7, CDC42SE2, LRFN4, TMPRSS6, SCCPDH, CLDN4, STARD5, RASD1, PROX1, GALNT14, RGPD5, CYP2C9, FAM199X, DUSP5, ANKRA2, CLCN2, TPRKB, RAP2B, TEX2, RTN1, HTR1B, PACRGL, JAM2, MTAP, USP51, PROM1, CCDC74B, JAG1, RNF19A, TMEM41B, DCN, KCNA2, ATP11A, PDE4B, H2AC19, DIP2A, MTPN, RTN2, SIVA1, SNX24, GNAI1, NR4A3, PHF1, PHACTR4, RDX, TMEM138, EDN1, ADCYAP1R1, VCAN, IQGAP2, FAS, CRIM1, TSPAN4, GAB1, NPHP1, TRIM61, NUAK2, TBC1D15, RIOK3, RHOF, CASK, TLE2, ATP7A, TOE1, BCL6, RBM45, RBM17, GREM2, MARCKSL1, GAS6, PDGFA, B4GALNT3, GOLT1B, OSTC, ANK3, SCNN1A, SAMD9L, GTF2H3, TRMT61A, ALG12, ARSJ, CDKN2B, CLDN10, SAMHD1, PIK3IP1, MPHOSPH8, POP1, RCN1, RHOG, ADD3, SNX11, RGS19, SP5, SLC38A1, KLF10, GMPS, CLU, KEAP1, CHD2, PSPH, RGS7BP, TWF2, TXN, TRMT10C, PAXBP1, CYBA, PTBP1, CFD, ACTB, DTD2, CADPS2, MX1, EEIG1, DDX60, SFR1, GLIPR1, SSBP1, VPS37C, BCL2L15, EPHA2, PSORS1C1, MAL, MAST4, STRA6, EHF, CRY2, TUBB, UPRT, GALNTL6, UNC5B, LGR4, PTCD3, SHB, DLC1, GPX8, AFF3, MPHOSPH10, CLCN3, UNC45A, WDR26, GRIP1, ACP5, TLCD2, SRF, KLF2, SMC6, TNFRSF19, ATP6V0A1, AKR1C3, PLXNA2, GALNT3, IPCEF1, MYO5B, SPRING1, GREB1, CYP26A1, ARL1, TRIM8, TNFSF15, TMCC3, ORM1, BTBD1, RSL24D1, DOCK11, DGKH, TIMM10B, SLC22A4, ROBO1, STK38, TOX, FAH, LMO2, KIF26B, TLL1, FZD5, UBAP1, KLHL31, TNFSF10, RAB3GAP2, HILPDA, IL36R, IER3IP1, CEP112, AJUBA, RRP9, TP53I11, DUSP4, CNN3, DUSP18, FNIP2, EXOC6, ELMO1, BCAP29, MAPKAPK3, CCDC141, PLEK2, TNFAIP2, GID8, TMEM91, ABHD2, ELOVL1, TRIM21, CCDC137, ANAPC4, VPS4A, ID3, HYCC1, COL4A1, HKDC1, MANEA, NEXN, NAPG, NPR3, DNAJC10, CRIP1, ACTA2, RBFOX2, PPAT, PAQR5, MYO10, IL6, SPEF1, B3GNT7, TM7SF3, CDKN1B, RAB11FIP1, MITF, OCLN, NOP56, FXYD4, IGF2BP2, CYTIP, IGFBP3, GRAMD1C, C9orf40, C2, PLB1, NSD3, ITGA6, MGST3, IL6ST, ATP13A3, SEC24A, SLC30A1, LETM2, PIP4K2A, UPF1, EXTL3, PGM2L1, RUNX1, SFTA2, FLRT3, KLF6, NFE2L2, TCEA1, STEAP2, PLPP2, EPHX2, CFB, UPB1, NAV3, TMEM126B, TMEM26, PRKAB2, TBC1D10B, ATP8B1, RSU1, LIMA1, PPP4R1, SPATS2L, PKNOX2, MAOA, C1QTNF4, THUMPD1, VWA8, TSC22D3, KIF13B, ACTR2, SDC1, RDH10, MAP3K13, EDNRB, MIS12, ETS1, NCOA7, SPARC, CENPB, RIPOR2, C1QTNF1, IFI35, RYR3, CNIH1, HDHD3, TGFA, AMPD3, ACSL1, ARHGEF3, LIF, EGR3, RNASE4, SP100, KDM1A, TOPBP1, ZNF451, LCP1, INTS11, SDC2, MFSD2A, ABCC5, KCTD2, RASSF3, PLAGL2, PITPNM1, IL18BP, LTB, WSB1, RAD51B, PRNP, DUSP7, HNRNPK, LITAF, SULF2, HNRNPLL, INAVA, ZBP1, CDK4, LOXL1, FGF13, ZNF22, IRAK2, CX3CL1, TMEM222, KLHL14, DHX40, API5, LTF, VEZF1, GCNT2, HEBP1, CSF2RA, NPEPL1, NSD2, ADGRL3, LIMCH1, SORD, LDHA, FSD1L, PAPSS2, BRI3BP, EIF3L, KLHL11, DUSP16, SPRED1, ZNF574, BCAM, TIRAP, DIMT1, FAM3C, TIMM8A, BCL2L13, ERMN, HBEGF, MAPK6, CLASP2, GNPDA2, IL32, SOCS6, POF1B, ZNF397, WWC1, LPGAT1, ARHGAP29, ZFP36L2, ACSS1, ZNF394, WIPF3, IFI44, UBC, MPV17, AZIN1, JRKL, MEF2D, PLA2G4A, PFDN2, NDRG1, R3HCC1, NIP7, FRMPD1, DDX23, ATXN7, FERMT1, CWC25, ORM2, NAAA, WASHC5, ZNRF2, ACVR2A, MAP3K20, NCKAP5L, MAD2L2, NDUFAF4, RND3, KIF21A, CCND2, SASH1, RNF223, PTPN22, SHMT1, ZCCHC10, P4HA2, PPA1, HAUS1, LZTR1, DZIP3, SCGB2A2, VPS8, SIK2, SLC25A19, ACADSB, CTSZ, EAF2, RPS6KA1, CPEB3, BAIAP2L1, CD36, SMAD3, EIF2S1, ZBTB2, GAST, TUBA1B, DSE, FOS, ARHGAP28, UAP1L1, ELL, DOCK9, CDH4, EFNB2, MFAP3, PPP1R15A, SLC25A25, FZD10, STXBP6, TTC39A, SNIP1, IL18, ORMDL1, RNF144B, PDAP1, ARSL, CDKN2C, SRM, P2RX4, ANKRD55, FBLIM1, HNRNPA0, ESR1, DENND2C, SLU7, RHPN2, VGLL4, G0S2, RHOBTB3, FAM234B, UPK1B, SNRPF, RIMS2, DENND3, TCF3, AREG, ERN1, RCCD1, ZNF583, DDIT3, GSTM4, SLC16A4, KDM7A, TRAF5, USP32, PKHD1, YOD1, DAB1, CMTM7, GRN, PPP1R12B, CTH, PMP22, MAP3K8, TSPAN13, BACH2, CLIP4, FHL2, LZTS3, DENND2D, AMOT, PURA, RPP38, CTHRC1, SCD5, EGR2, NGEF, RTP4, ZBTB21, ITPRIPL1, VPS4B, PROSER2, PSMA1, CLDND1, CTU2, TJP1, DDR2, CDYL, GSTM3, NUBP1, LCN12, TBC1D23, SCOC, TYW5, HOMER1, RNF168, LRG1, TFAP4, JUN, TMEM45B, MAPK8IP3, CFI, PITPNA, SMCHD1, S100A10, DEPDC1B, LAMB3, MSANTD4, SNX13, PDE8A, ZBTB26, APOE, SPAG4, ZNF184, PRRX2, IRF7, FNDC1, CDH16, GNG7, PGPEP1, TIMP3, IP6K2, NABP2, SNRPG, TCP11L1, ZNF606, SUV39H1, NR1D1, TSPAN31, GM2A, PAK1IP1, DEPTOR, DNAJC2, DPM2, TSPAN6, MT1F, SULT1C2, POLR1F, MLKL, ASPA, PARP14, SAP30, MXD4, LY6K, TOMM5, PJA2, ZNF367, SLC30A7, EFHC2, CCDC127, ANO6, NET1, TRNP1, SLC35D1, COTL1, PPP1R12A, AFF1, LYPLAL1, CNTNAP2, CSTF3, GLB1L2, HDAC1, ARL5B, SPAG9, PSMB9, WNT5A, FBXW7, PRODH, ZNF808, RASSF9, TINAGL1, MYO1D, ZNHIT3, AGRN, CTNND2, TIMP2, NARF, CLEC16A, MPV17L2, ENC1, RIMKLB, FNBP1, NFIA, PIP5K1B, YTHDF2, COL15A1, AOX1, SSB, SLC44A3, SORBS1, SVIL, FXYD2, NLRC5, KRT7, HES4, IDO2, SIRAL2, ASTN2, HELZ2, IFITM1, DOK1, CEP83, SPP1, TPM2, ANO2, C3orf52, ENO1, WIF1, KCNE3, TTC8, CMPK2, CPOX, PLEKHG1, CHRD, DDAH2, UBE2L6, EIF4E3, TTC19, SH3D19, GNPTG, FAP, TEX15, ZFHX4, CLN5, ADGRF1, PSAT1, PORCN, SRRM4, FGF18, BCL9L, PRKAG2, STAT2, GRIK4, ROR1, TRIM73, TMPRSS4, AMOTL2, RRP15, TJP2, PARN, BCL3, ATXN1, NUP43, STARD4, ZSWIM4, EMP1, ESPN, PTH1R, ASB13, SSBP2, EPB41L2, GDPD1, MAP3K9, UTP11, PRLR, KCTD18, ZFAND2A, SLC3A1, YBX1, EIF2AK2, ACACA, SHROOM4, ECHDC1, SYTL3, SMARCA2, MYRIP, MTF2, RCE1, BCAR3, GALNT6, SOCS1, TPCN1, MMP7, ARSA, PRUNE2, ZNHIT6, MAFF, EVA1A, GRAMD2B, REPS1, RANGRF, NUDT16, VWA2, SIGMAR1, ATP6V1H, CCDC86, PLEC, MOSPD1, INIP, CKAP4, SLC18A2, PHAF1, LURAP1L, CACNB4, TRA2B, OLA1, CD24, PEBP4, EPCAM, LCLAT1, SOD2, DAGLB, ABCC4, DKK3, EIF4ENIF1, HACD1, MUC20, SIRPA, CEP70, GPM6B, OSER1, APEX1, GLIS3, VPS37D, PAPLN, BSPRY, ZBTB46, GPRC5C, PTMA, ZBTB6, PAOX, MMP14, NR4A1, MAP3K5, GCC2, TTYH3, SKA2, LMO7, USP6NL, GUSB, ZNF737, PIGR, PVR, TIMP1, RRS1, DGKZ, DTX3L, ZBTB43, DOCK5, SUN1, ELOVL6, THRB, DDIT4L, FADS1, CDCA4, SSR2, PTGS1, UPK3BL1, SAP130, HMGCLL1, HNRNPAB, ATP6V1A, VDAC3, CFL2, CFAP69, GTPBP8, CAMK2D, RASSF6, OSBPL10, GADD45B, ARPC5, SLC2A12, DDX46, TWF1, ZNF48, CDKN2D, DAPP1, TMEM51, CMAS, DENND5A, ADSL, IER5L, TRPM4, WDR13, NCAPD2, PLEKHA2, KRT23, FMN1, MRPL45, SLC35B4, BTBD9, CBLB, KDELR2, NASP, ELF3, GADD45A, EXO5, DCTN5, RHOU, STN1, CLUL1, EGFL6, CHORDC1, BIVM, STOX2, BCR, MCTP2, EML4, TMEM63A, RGMB, SLCO3A1, SYNJ2, METTL18, MYLIP, MEX3A, TSPAN7, SEMA3E, HES1, PLPP1, DYM, CXCL14, ITGB6, DAB2, AMIGO2, TYSND1, NR4A2, PCOLCE2, SLCO4A1, MOB3C, SMO, IL20RB, SOX9, SRSF7, SERINC2, HPCAL1, HPSE, EBF1, SLC16A7, TPMT, VIT, IGFBP7, ATP9B, OSGIN2, CPT2, AACS, GBE1, CABLES1, EPHB3, ADAR, TCEA3, BPGM, TM4SF1, PYCARD, ICA1, ITGA5, RRAD, LSM14B, NOTUM, LPAR1, SMIM1, USP12, UTP23, PNRC1, RPTOR, HPS3, COL14A1, DTNA, FKBP2, TMEM213, AFF2, ACTN4, C1QTNF6, TSPAN3, FOXO1, SLC44A2, SORL1, COPRS, JUNB, TOB2, GABRP, RNF145, OASL, POLE3, TSPAN15, CCL28, ARHGAP23, SUMO3, ZNF280B, PINX1, CREBRF, RETREG1, FBXO32, MYH9, C3, TICAM1, PSEN1, MEX3B, NCOA2, ABCB10, CRIP2, FOSB, SORCS2, HNRNPU, HSPG2, MED30, OSBP2, DNAJB6, ILF2, MAP2K4, IDO1, MGST1, LIFR, TSR1, PAM, CDCA7, SPHK1, NTN1, RNF135, ZFP36, EXPH5, SGTB, HSD17B12, ABCC3, PIGF, PTGER2, CD276, SGPL1, PDGFC, DAAM1, PPP1R1B, MVD, COBLL1, PARM1, UNC93B1, FBN1, EXOSC8, SDK1, NREP, VASN, VEZT, PAFAH1B2, VOPP1, CD74, PLS1, ATOSA, CPTP, GTPBP1, CALD1, TPBG, PYGB, S100A6, MMP15, TMEM132E, LYPD3, RHBDD1, MT1E, HOXB7, TAP1, LGALS8, PHF6, RALGDS, PLK2, ZYX, RAB9A, RNASE1, IGF1R, UBE2I, FLNB, KCNG1, COL4A2, USF1, NUPR1, ELK3, KTN1, PPT2, LIG1, TMEM267, TRIB2, USB1, SPTLC3, SLC26A4, RNF32, IDH1, PTGER4, ATF5, MICALL2, POLG2, NUP210, MT1H, NSDHL, MINPP1, GOLIM4, NME4, RELA, SREK1IP1, ENDOG, RC3H1, UBA7, PA2G4, THOC3, PLAU, SLC35A5, CD55, FPGS, CTSD, RAB11A, PYM1, PTGES3L, MTUS1, CDKN2AIP, SLC20A2, PDZD2, DRC10, PRDM1, PDE7B, MYRF, MT3, UTP18, KIFC3, HUS1, MYO3B, CDC42EP3, LCN2, DUT, TNFRSF1B, UBE2H, SLC16A9, C1R, ANKRD54, PMVK, BAK1, TSLIG3B, NUCKS1, ENTPD7, ITIH5, PLIN5, CEP192
